Paper: PMC8373891
Source: Rummagene, which extracts columns of genes from supplementary tables. Genes are given as human symbols even where the study used another organism, and not in the table's order.

Column: 41598_2021_96184_MOESM2_ESM.xlsx-Proteins_screened-gene_name
Caption: when we specifically refer to expression of the corresponding protein product. 575 proteins (Table **S1**)  Supplementary Table 1
Genes (572): CST3, FGF18, TCN1, GM2A, AMY1A, PTX3, FAP, PTPRF, TFF2, NME3, BLVRB, PTPRM, FAS, IL17A, LILRB3, IL20, IL18R1, A1BG, PAEP, CHIA, CXCL2, SGSH, IFNA5, ACVR2A, AGER, CSF1, LEFTY1, ACP5, REG1B, MYL1, APCS, NAGLU, LIPG, FRZB, FSHB, IL12B, LGALS9, SERPINH1, CTSL, GPX5, VIP, NTRK2, EPYC, IL9, CCL18, EPCAM, TXN, RNASE7, CNTN2, KDR, BMPR2, COLGALT1, PDGFRA, IL21R, IL4, FSTL3, CFD, IL19, IL10RA, GC, IFNL3, FGF1, TNFRSF14, DNASE2, SDHAF4, C1QTNF3, AGR3, HSP90B1, CALR, BSG, GDF6, A2M, HPX, GDF11, ST3GAL1, ERP29, BPI, CD44, APLP2, FBLN5, FNDC7, LBP, APOA1, RSPO3, HS6ST1, TLR4, INHBB, CPN2, CD55, FBLN1, IL15RA, CTSD, IGFBP1, METRNL, C8B, BTBD17, RNASE4, SERPINI2, FCER2, DPT, VEGFD, HBEGF, PDGFA, TNFRSF1A, CLU, MANBA, RNF43, PLOD3, MMP13, ANGPTL3, PIP, DNASE1, IL6R, NHLRC3, COL1A1, KREMEN2, B2M, CRLF1, FUCA1, SCG3, AMBP, LUM, PF4, SERPINA10, MXRA8, NGFR, A4GNT, CD5L, FGF16, TNFAIP6, FLT1, MFNG, STC2, IL36G, NGF, EFNB2, FAM20A, IFNA7, ZPBP2, IL10, SECTM1, IFNA2, MYOC, IL12RB1, COCH, PTN, NPC2, MMP9, MESD, FGF21, KLK10, CD6, FAM3D, SPINK7, IL13RA2, FGG, ERAP1, AVP, CD276, FGFR2, PTH, LYZ, FGF19, CTSC, IGFBP2, VCAM1, PLOD1, TGFB2, TSLP, ERO1A, FLT3, IFNAR1, C6, GHR, B4GAT1, KITLG, RETN, HYAL1, GUSB, TNFSF18, HS3ST1, PDGFRB, IFNA16, CXCL8, SHBG, ST13, CST4, POFUT4, GP6, CHGA, PRTG, MMP3, CD19, CD274, SCN1B, TNFSF15, NPTX1, EFEMP2, FKBP2, EPHA2, LTA, SERPINA4, CST2, PGF, LCN2, AHSG, C1QTNF4, CSF3R, C1QTNF9, GAST, FCAR, GGH, IL13RA1, HEPH, LY9, IL21, FGFR3, SERPINF2, B3GNT3, NCAM1, TPST2, PSG3, IGFL1, IL4R, CST6, BTD, IL1RAP, IL5, IL17C, SERPINE2, ESM1, ADAM10, FAM3C, SPINK4, NUCB1, CDH2, SLAMF1, IL22RA2, CNPY3, CDH1, B3GALNT2, SERPINA9, SERPINA7, TXNDC5, TFRC, TAGLN2, RNASE1, KLK5, TIMP4, THBD, AGT, ADPRS, CALCA, PROCR, REG3A, FETUB, ENDOU, TNFRSF8, FSTL1, TEK, HP, PROS1, EFEMP1, BMPER, CSF2, RARRES1, ERAP2, PPT1, CA11, ULBP2, FOLR3, IFNA10, EDA, CTSH, NPTX2, CDNF, EFNA1, IFNL1, SFN, H6PD, FLT4, TXNDC12, MCAM, OTOR, IL1RN, GALNT2, IGFALS, NOMO1, LGALS1, BST1, RNASET2, AEBP1, JCHAIN, IGFBP3, CREG1, COLEC10, FUCA2, SNTB1, IL18, RAMP2, MFAP4, C8G, LIFR, DLK1, RNASE3, MATN2, AOC1, FGF6, F3, CCL2, IL33R, PSG1, PSG2, EREG, PDGFC, CGB3, IGF1, INHBC, FCN3, GH2, PPIC, CHST4, FGF17, APOD, GFER, F7, TGFB1, B4GALNT1, IL10RB, MEP1B, TSKU, EFNB1, SERPINA11, TNFRSF11B, C9, CD46, C1RL, LY86, ALB, IFNA4, PPBP, IL20RA, OXT, CFP, SERPINE1, CDH16, FAM20C, F13B, CXCL5, PLA1A, NRG1, CTSZ, CTF1, GKN1, CD8B, NAXE, CTSB, AXL, GDF7, CTBS, HSPA5, ADIPOQ, PRLR, CD200, PPIB, C4BPB, HYOU1, CP, FGL1, ASPN, LILRA5, IGFBPL1, GLIPR2, P4HB, IFNG, PSG4, AFM, GPC1, IFNA17, SPARC, SERPINC1, SERPINA12, SHH, BTC, HRG, ANGPTL4, LEPR, DNASE1L2, BMPR1A, LCN1, ANG, MBL2, BGN, GDF9, SOD3, C7, CD209, MMP1, MIA, MYDGF, MST1, FKBP9, INHBA, PRL, CLEC11A, SERPINA3, SERPINA6, DIPK2B, SRGN, AFP, TIMP1, ART5, B4GALT4, CFHR5, PDGFD, GLA, APP, SPINK13, CLEC4M, NAMPT, SLC3A2, RNASE2, OLR1, CCL17, GNAS, HSPA13, IL11, BDNF, VASN, TIMP2, GPI, TAFA4, LILRB1, EMILIN1, AOC3, FGF4, EDIL3, GALNS, BMP6, ALCAM, IFNA8, MATN3, VEGFA, EPHB1, NTRK3, TIE1, LTBR, APOA4, TNFSF14, ASAH1, COL18A1, ECM1, IL6ST, C1QTNF5, ACRV1, OLFM1, VWC2L, BPIFC, SLAMF6, MAN2B1, CES1, IL3, IL1B, CSF1R, IL7, CD14, MMP2, PDIA3, RET, CPE, CXCL1, ERBB3, IFNL2, IFNW1, SERPINA1, PDCD1, ANGPTL6, IFNA14, MERTK, FCN2, TNFRSF1B, NRXN1, LRG1, GDF15, LILRB4, MEGF10, ISM1, PLAUR, HS6ST3, FCN1, RCN1, LILRB2, RNF128, TCN2, AMY2B, PZP, SCRG1, FGF9, WFDC12, NAGA, FAM3B, ITGBL1, IL36A, CBLN1, MANF, EDDM3B, TPST1, CSF3, CA10, IL7R, EPO, ITIH4, FGF5, ACP3, ORM2, KNG1, C1QL1, IL2RG, CCL16, NRP2, IL34, CFHR2, PDIA5, GDNF, OLFM2, WFIKKN2, SPON2, CPB2, SERPINF1, CCL23, SERPIND1, IL6, IL17F, COL2A1, S100A9, PSPN, LAMP2, DEFA5, SFTPD, B3GLCT, IFNA21, MST1R, SEZ6L2, SERPINA5, CCL15, LGMN, FST, DCN, PTPRS, KLK3, IFNAR2, PDIA2, SERPING1, JAML, CD22, MGAT3, QPCT, CD5, TGFBR3, ACVRL1, CCL11, IL1RAPL2, LTF, ARSB, IGF2, IFI30, CSTB, CLEC3B, PGLYRP1, LEP, TNFRSF6B, IFNA6
